Source: Rummagene, which extracts columns of genes from supplementary tables. Genes are given as human symbols even where the study used another organism, and not in the table's order.

Genes (91): CYP2C18, ABCC2, FMO1, CES2, VKORC1, SULT1E1, FMO3, UGT1A8, SULT1A1, SLC47A1, CYP4F8, CYP3A4, ABCB11, SULT1A2, SLC28A2, CYP4F12, CYP2C8, SLCO1B1, DPYD, SLC16A7, CYP2C19, NUDT15, SLC22A5, SLC22A3, SLC22A8, SLC10A2, SLC28A1, ABCG2, SLC22A9, CYP2C9, ABCB1, FMO5, POR, ABCC1, SULT2B1, GSTA1, CYP11A1, SLC31A1, CYP19A1, SLC29A1, GSTM1, CYP3A5, GSTT1, CYP2W1, SLC28A3, TPMT, SLC15A2, CYP2S1, SLC22A12, SLC22A2, NUDT1, NAT2, SLCO2B1, SLC22A4, NAT1, ABCC3, CYP2A6, CYP2A13, SLC10A1, UGT2B7, FMO2, CYP4B1, SLCO1B3, CYP4F2, CYP2E1, GSTP1, CYP3A43, CYP1B1, CYP17A1, SLC22A6, SLC22A11, CYP4Z1, CYP26A1, CYP4A11, CYP1A1, CYP1A2, SLC19A1, CYP2B6, CYP4F3, ABCB4, CYP2J2, SLC15A1, SLC46A1, ABCC4, SLC29A2, SLC47A2, CES1, SLC22A1, FMO4, SLC29A3, CYP2D6
Column: 41439_2021_135_MOESM9_ESM.xlsx-Biallelic_VNM_N_100-Gene; 41439_2021_135_MOESM7_ESM.xlsx-Biallelic_MMR_N_100-Gene; 41439_2021_135_MOESM3_ESM.xlsx-Biallelic_LAO_N_100-Gene; 41439_2021_135_MOESM6_ESM.xlsx-Biallelic_MYS_N_105-Gene; 41439_2021_135_MOESM2_ESM.xlsx-Biallelic_IDN_N_562-Gene
Caption: Supplementary Table 8

Genes (90): NUDT1, SLC15A1, SLC22A9, CYP2D6, SULT2B1, CYP2A6, ABCC2, CYP2A13, CYP3A43, SLC22A8, SLC22A12, CYP2W1, CYP1B1, CES1, CYP26A1, CYP17A1, SLC28A2, CYP1A1, GSTA1, SLC10A2, POR, ABCG2, VKORC1, CYP4F12, CYP2C9, SLC22A5, SLC29A2, SLC19A1, CYP2E1, ABCC1, SULT1A2, CYP2S1, SLC29A3, NAT2, CYP19A1, ABCB1, ABCB11, NUDT15, SLCO1B3, SLC10A1, FMO5, CYP4B1, CYP2B6, CYP3A4, GSTT1, CYP4Z1, CYP4F8, UGT1A8, CYP2C19, FMO1, CYP1A2, UGT2B7, SLC46A1, CYP11A1, CYP2J2, SLC22A6, ABCC3, FMO3, SLC31A1, NAT1, CYP3A5, ABCC4, GSTM1, SLC15A2, SLC16A7, SLC28A3, SLC22A1, SLC22A2, SLC22A3, ABCB4, CYP4F3, SLCO2B1, CYP4A11, TPMT, SULT1A1, CYP2C8, SLCO1B1, CES2, SLC22A11, SLC28A1, SULT1E1, DPYD, SLC47A2, CYP2C18, FMO4, FMO2, SLC47A1, SLC22A4, CYP4F2, GSTP1
Column: 41439_2021_135_MOESM5_ESM.xlsx-Biallelic_THA_N_100-Gene; 41439_2021_135_MOESM4_ESM.xlsx-Biallelic_PHL_N_100-Gene
Caption: Supplementary Table 6

Genes (79): SLC22A1, SLC28A2, CYP1A2, NAT1, CYP4F2, SLC28A3, SLCO1B3, SULT2B1, SLC28A1, CYP17A1, SLC22A8, ABCG2, SLC29A3, CYP1A1, CYP2A6, CYP4F3, CYP2C9, CYP2B6, SLC19A1, SLC22A6, SLC22A2, CYP4F12, ABCB4, CYP2C18, SLC22A3, ABCB1, SLCO1B1, TPMT, FMO4, SLC22A4, NAT2, DPYD, SULT1A1, CYP19A1, SLC16A7, SLC22A12, SLC10A1, SULT1A2, CYP3A4, CYP2S1, CYP2C19, ABCC1, CES1, CYP2J2, NUDT15, SLC22A5, POR, CYP4A11, ABCC3, CYP4Z1, SLCO2B1, GSTA1, CYP2D6, ABCC4, GSTP1, SLC47A2, CYP4F8, UGT1A8, FMO1, CYP2W1, SLC15A1, FMO3, ABCB11, SLC15A2, CYP4B1, SULT1E1, SLC47A1, CYP2E1, UGT2B7, NUDT1, SLC10A2, FMO2, CYP2C8, SLC31A1, FMO5, GSTM1, CYP2A13, CYP1B1, ABCC2
Column: 41439_2021_135_MOESM8_ESM.xlsx-306_jointly_obsevered_SNPs_SEA-Gene
Caption: 306 variants (excluding multiallelic variants) were jointly observed in the SEA populations (Supplementary Table **8**)  Supplementary Table 4

Genes (16): NAT1, SLC22A12, CYP4F8, CYP2B6, CYP1A2, CYP4B1, SLC47A1, CYP2D6, SLC22A6, SLC22A9, CYP1A1, CYP17A1, CYP2A13, ABCC2, CYP4F12, ABCB1
Column: 41439_2021_135_MOESM2_ESM.xlsx-Multiallelic_IDN_N_562-Gene
Caption: In this report, the frequencies of pharmacogenomic variants in SEA populations based on the **1**  Supplementary Table 1

Paper: PMC7862625
